Paper: PMC11586053
Source: Rummagene, which extracts columns of genes from supplementary tables. Genes are given as human symbols even where the study used another organism, and not in the table's order.

Column: JCMM-28-e70166-s007.xlsx-Sheet1-gene
Genes (265): C1QC, S100A7, CHRDL2, POSTN, ADIRF, A2M, RHCG, KRT6B, BIRC5, CSTB, LYNX1, C1QA, CLU, APOE, H4C3, KRT75, GPNMB, PLAC8, SPARCL1, PI3, KRT36, KRT13, PRR9, TPSB2, FCER1G, SCGB3A1, HPGD, KRT16, CCNB1, COL1A1, NCOR2, UBE2C, HLA-DRB1, FZD6, SLC2A1, KRT19, GPR183, RGS1, SPRR2D, H2AZ1, PIGR, S100B, MGP, IGFBP7, KRT4, LTC4S, ACTC1, RPL37, PLA2G2A, TNFRSF4, HLA-DQA1, CD37, CCL3, ALDH3A1, RAMP2, SPRR3, HLA-DRA, AZGP1, ENG, ZFP36L2, DES, PTTG1, SPRR2G, SPINK5, MMP3, CD83, MAL, FABP5, CCN1, IL32, ATF3, HLA-DQA2, TUBA1B, GBP6, S100A8, GZMB, LGALS7, TNNC1, MYL1, SBSN, PLPP1, CRNN, COXFA4L3, HLA-DPB1, CD69, SPRR2F, CLDN5, SPP1, TIMP1, TNNI2, MMP10, IRF8, KRT14, HSPG2, C1QB, IGFBP2, AIF1, CD79A, CRCT1, LY6D, ZG16B, ANGPT2, CPA3, CTLA4, COL1A2, FABP4, APOD, HPGDS, MYF5, JCHAIN, CXCL13, GZMA, FAM25A, MMP1, ATP5F1E, TYROBP, LGALS7B, RHOV, CLDN10, LST1, SPRR2A, MS4A2, MYL2, C1S, S100A2, RGS2, HLA-DQB1, CRISP3, SOX18, LCE3E, ACTA2, NHERF2, GZMH, CXCL8, FBXO32, GPR15LG, G0S2, GNG11, CTSG, CCDC80, APOC1, DLK1, NCOA7, IFNG, MUC7, TNNT3, LTB, IL1B, CCL18, CD79B, SPRR2B, DAPL1, GABRP, CDKN1C, TFPI, KCTD12, KPNA2, SOD3, DUSP6, COL17A1, LAMB3, COL4A1, SPARC, ITGA6, GNLY, TPM2, IRF7, BCL2A1, CTSV, STMN1, TFF3, CD3D, TSC22D3, AQP5, BPIFB1, HMGB2, MYL11, SPRR2E, TCN1, BPIFB2, BTG1, SARAF, FDCSP, MT1X, RARRES2, FCN1, LUM, KLF2, CXCR4, KRT17, IGFBP5, HLA-DPA1, CKS1B, DEFB4A, AQP3, DST, MS4A1, AGR2, CALML5, CCL21, AQP1, TPSAB1, WFDC2, ATP1B1, CD74, CFD, CXCL14, IL1R2, LCE3D, KLK12, RAMP3, CCL5, KRT15, NNMT, VWF, S100A12, S100A9, AKR1C1, C11orf96, CD2, TXN, ACKR1, LYZ, PLVAP, SFN, CD14, NKG7, MT2A, COL6A2, STATH, CDSN, DCN, NUPR1, SPRR1B, TNFRSF18, MUC5B, SPINK7, KRTDAP, DMBT1, RNASE1, NOP53, CSTA, COL3A1, PIP, GATA2, ACTA1, CST7, PPP1R14A, KRT5, CCR7, BATF, CCL2, SFRP2, RGCC, PTGDS, HERPUD1, TAGLN, C6orf58, TNNI1, COL6A1, KRT76, KRT1, CXCL12, CNFN, MYL9

Column: JCMM-28-e70166-s006.xlsx-Sheet2-Genes; JCMM-28-e70166-s001.xlsx-Annotation-MyList; JCMM-28-e70166-s001.xlsx-Annotation-Gene_Symbol
Genes (678): GNG2, IL12RB1, KLRC4-KLRK1, FGD2, TMEM273, C2, SLC7A7, SLA2, CXCL14, AGAP2, RNASE2, IRF1, TMIGD3, KLRC4, FUCA1, BLK, DNAJC5B, KIR2DL4, SPRR2E, IL2RG, FYN, CELF2, LY9, MYL9, C5AR1, CYTH4, KRT16, ADA2, DST, CKS1B, MT1X, EMILIN2, BTLA, GPR174, IDO1, LILRA4, CD33, MNDA, TMC8, ADAMDEC1, MSR1, NCKAP1L, CSF1R, KLRD1, MGAT4A, IL12B, PSMB10, FCRLA, RENBP, BST1, ABCB1, GPR171, HSD17B14, CXCL10, TIFAB, CD247, WFDC2, MAN1C1, ANXA6, FCER1G, LILRB1, CR1, DPEP2, RASSF4, BPIFB2, HLA-DQA1, FABP5, ARRB2, SLC6A12, FCRL2, PTPRC, CXCL13, TUBA1B, KRT5, HLA-DMA, APOBR, TMIGD2, JCHAIN, SEPTIN1, ARHGAP9, CD163L1, CRYBB1, IGLL1, CD53, MRC1, DES, FCRL4, SERPING1, CCL18, PNOC, TNFSF8, IFI30, LILRA1, ACTA1, TNFSF13, FCGR3A, TESPA1, SPRR3, GAB3, RGS18, GIMAP1, ALOX5AP, IDO2, KLHL6, ARHGDIB, GYPC, FCRL6, HCK, PIK3R6, SAMSN1, COL1A2, SIGLEC7, SOWAHD, RASGRP3, TNFRSF4, PTCRA, DOCK10, CMKLR1, PLD4, C3AR1, GNGT2, AOAH, CLEC10A, ITGAL, ARHGAP45, GPSM3, SPOCK2, LTB, RASAL3, LILRB5, LY86, CD3D, C1QA, IRF4, CFP, IFFO1, LAG3, LCP1, ARHGAP25, GIMAP5, KRT36, LILRB4, IL4I1, STAP1, AGR2, PDCD1, GPBAR1, CYSLTR2, TDRD6, CCR8, LAIR1, CNR2, PLA1A, CIITA, ACAP1, TYROBP, SNX20, LPXN, KCNA3, LGALS2, FBXO32, FCGR2B, NCR1, HLA-DPA1, CTSS, CD3E, SPATA13, FLT3LG, PDCD1LG2, TLR4, CD79A, NCF1, HLA-DRB5, VAV1, IL10, TMEM176B, SLAMF6, ST8SIA4, CARMIL2, GIMAP2, MS4A4A, SLCO2B1, LCK, NIBAN3, SPINK7, ATP8B4, ENPP2, C1QB, MPP1, SLC40A1, PHACTR1, CX3CR1, KRT1, RGS1, SCML4, ALDH3A1, MAP4K1, NNMT, IL21R, GALM, ITGA4, CLEC4E, CLNK, PTPN22, ETV7, ITGB2, PLEKHO2, PIK3R5, PLCB2, APBB1IP, MCOLN2, CD72, FNBP1, ARRDC5, C1orf54, S100A2, GPR65, DOCK8, GZMM, SEPTIN6, FCRL5, TM6SF1, DOCK2, PLCL2, ADPRH, MMP10, RUFY4, FMNL3, IRF8, CSF2RA, HK3, GBGT1, NCF4, FDCSP, ZNF671, CLU, CD3G, CD22, TNFRSF17, CXCL9, FYB1, APOL6, TENT5C, RCSD1, MEF2B, UBD, PREX1, GZMB, DOK1, RHOH, CD19, C19orf38, P2RY8, IPCEF1, HLA-DRB1, ZNF80, DOK3, KRT14, TTC24, SLC2A1, ITK, PIM2, CD163, HLA-DMB, GPR18, GZMH, HCLS1, C11orf21, GBP2, ST6GAL1, KLRG1, JAKMIP1, TBXAS1, SRGN, DERL3, FASLG, ELMO1, CCNB1, TCL1A, EVL, ZMYND15, MS4A14, SELPLG, GBP4, KRT75, GPR55, CD226, RGL1, SLAMF8, CLEC5A, C1orf162, CCR2, FOLR2, CCL4, AKAP5, SARDH, IL10RA, SFMBT2, RASGRP2, CD48, C16orf54, SIGLEC14, CTSW, WIPF1, GLIPR2, PPP1R16B, CALHM6, TAGLN, PRKAR2B, APOE, NAIP, HNMT, FCER2, IL3RA, IGLL5, EVI2B, TNFRSF14, CD300A, PLXNC1, JAK3, DOK2, IL2RA, ARHGAP15, LILRA2, KRT15, SLAMF1, CCR6, JAML, GPR25, TMEM150B, SH2D1A, TNFRSF13B, PIK3CG, HLA-DRA, FMNL1, CXCR5, FLT3, ITGAM, IL16, SPARCL1, CD37, THEMIS2, FCMR, TXN, CST7, CXCR6, CD5, GIMAP4, LILRA5, RASGRP4, EBI3, SLC29A3, CD86, IKZF3, GPRIN3, WDFY4, FAM78A, RAB37, SUSD3, TBC1D10C, IFNG, HAPLN3, POU2AF1, TNFRSF9, TLR8, IL27, GPR82, TMEM176A, MMP1, PTTG1, C11orf96, HSH2D, CD300LB, FCGR1A, ZAP70, SPI1, SIGLEC8, SIRPB1, BTK, LST1, BFSP2, TIGIT, OSCAR, GPR15LG, TIMD4, CD28, ENTPD1, ZC3H12D, PTPN7, NKG7, TRAT1, ITM2A, IL2RB, GAPT, BATF, CRTAM, HLA-DPB1, CD244, ICAM3, LGALS7B, PIP, PPM1M, AZGP1, IL18BP, NLRC4, LYL1, CCRL2, ZG16B, GZMK, ZNF831, SIRPB2, CD14, PLEK, CYTIP, FOXP3, ATP8A1, LUM, PTPRO, MYO1F, PTPRJ, GPR132, RNASE1, SLFN12L, MS4A7, ARHGAP18, TFF3, ADORA2A, IKZF1, TNFRSF1B, CXCL11, SIGLEC9, NLRC3, ARRB1, PEAK3, SCARF1, ALOX5, TLR7, CCR7, NFATC2, CD8B, SPRR2D, P2RY12, FCRL3, CD2, CASS4, MIXL1, S1PR4, ITGAX, CD40LG, TXK, TBX21, TASL, SLC8A1, ACOXL, CPNE5, CCR5, MS4A6A, SCIMP, AIF1, CD96, LRRC25, SPRR2F, ARSB, FERMT3, SP140, SDS, TNNT3, BIN2, FLI1, CD84, XCL2, MZB1, SPINK5, OR2I1, APOBEC3H, GZMA, PIK3AP1, EVI2A, CYSLTR1, ABCD2, CD300LF, TRANK1, LILRB3, LY6D, HAVCR2, SASH3, GPR31, ARHGAP30, LAT2, ABI3, SLAMF7, P2RX1, LTA, KLRC1, CLEC4A, GPR34, SLA, RNASE6, TNNI1, DBH, IL18RAP, CYBB, APOC1, RIPOR2, NUGGC, SUCNR1, CACNA2D4, SIGLEC10, SELL, FCGRT, FPR1, CD7, CD69, OTULINL, CD80, CYFIP2, ITGB7, IGFLR1, GPR183, PARP15, LIMD2, CXCR4, TFEC, GRAP2, LILRA6, SIGLEC6, LCP2, POU2F2, WAS, CD74, FCAMR, IL9R, FPR3, RASSF2, KCNAB2, KRT4, NRROS, PLA2G2D, ZNF683, RGL4, CD4, TRPV2, LAPTM5, UBASH3A, KLRB1, MUC7, GPR84, STATH, MS4A1, COL3A1, KRT13, RNF125, CCL5, ICOS, CD79B, RAB33A, VPREB3, CCL3, GIMAP7, CCL19, COL1A1, PRF1, IGSF6, SIGLEC1, CD300C, DCN, HCST, FGR, GIMAP8, CTSV, CCR4, CD52, KIF21B, CPVL, MYL11, VASH1, TVP23A, SAMHD1, CXCR3, HLA-DOA, MPEG1, CORO1A, TIPE2, EOMES, GMFG, THEMIS, FCN1, ACTA2, CLEC2D, ACE, CTLA4, SERPINA1, CEACAM21, TMEM106A, STAB1, RUBCNL, CD8A, LYZ, SSTR3, KMO, CSF1, SIGLEC5, FCRL1, LILRB2, ANKRD44, VSIG4, CD209, LGALS9, MILR1, PLA2G7, CXorf65, SKAP1, TRAF3IP3, PDE6G, RAB39B, CD27, FCGR2A, SIRPG, TNFSF12, PARVG, HLA-DQB1, SPN, CCR1, MUC5B, CD180, APOL3, TNFSF13B, P2RY10, ICAM2, ARHGAP31, SH2B3, UCP2, SAMD3, ARHGEF6, CAMK1, IQGAP2, ATP1B1, DLK1, SIT1, UBA7, H2AZ1, NCR3, PRKCB, PYHIN1, C1QC, SNAI3, CD6, PILRA, CSF3R, P2RY13, SH2D3C, FGL2, CYRIA, CR2, TAGAP, AKNA, FUT7, GIMAP6, NFAM1, INPP5D, ATP2A3, LAX1, ADGRG5, CERKL, AQP3, TCN2, GPR141, TLR10, TMEM156, CLEC6A, PRAM1, FES, BANK1, ZBP1, CSF2RB, NR1H3, P2RY14, PSTPIP1

Column: JCMM-28-e70166-s002.xlsx-Sheet1-Feature
Genes (109): TRANK1, C11orf21, P2RX1, CCL4, RAB39B, RUFY4, GALM, RGL4, KIR2DL4, ALOX5, FASLG, CTSV, KRT14, CXorf65, C1QC, TLR10, CD163L1, KCNA3, CD80, SOWAHD, KIF21B, SCML4, ZNF80, CD247, IDO2, RUBCNL, P2RY12, AZGP1, SPINK7, TXK, LYZ, PLA2G7, GYPC, MMP10, GZMA, KRT5, LILRA2, MMP1, CCRL2, LST1, CXCR5, MS4A14, SPRR3, ELMO1, FES, APOE, ARSB, ARHGAP25, CCR1, KRT16, ARRB1, RASGRP2, MAN1C1, SUSD3, C16orf54, GIMAP7, PRKAR2B, HNMT, DES, PLCB2, ZG16B, GZMK, FCMR, PRKCB, GPR183, PHACTR1, GPR55, KRT36, FDCSP, KRT4, CCR6, TUBA1B, MS4A1, MIXL1, GBP4, MCOLN2, FCRLA, PIM2, H2AZ1, DCN, ACTA2, PTPN22, TMEM106A, CLEC4E, GPR132, PDCD1LG2, ACTA1, KLRC1, NRROS, LGALS7B, FCRL4, BST1, CTLA4, CCL3, CACNA2D4, LILRB2, CYSLTR2, C2, IGLL5, SIRPB2, FCER2, IFFO1, TIFAB, KRT13, PPM1M, ABCD2, PILRA, CX3CR1, ATP1B1

Column: JCMM-28-e70166-s004.xlsx-Sheet1-Genes
Genes (14): FES, FCMR, GIMAP7, KRT13, RAB39B, FDCSP, PDCD1LG2, ARHGAP25, PRKAR2B, KCNA3, CYSLTR2, CCL4, KRT5, FCRL4
